Gene lists read by software from the paper's tables and supplementary files (Rummagene). Names were converted to human gene symbols, whatever the organism studied; row order is not kept.

Genes (10): BCAP31, TMEM63A, NDUFB10, CYP24A1, PICALM, EPSTI1, CHCHD10, ZUP1, ZNF358, VAT1
Column: main.nxml--Symbol
Caption: 6 upregulated and 6 downregulated circRNAs with fold changes above 1.5 are listed in **Table 4**  Top 12 upregulated/downregulated circRNAs with fold-changes greater than 1.5 in patients with early recurrent miscarriageCYP24A1CHCHD10EPSTI1PICALMZNF358VAT1BCAP31NDUFB10ZUFSPTMEM63A

Paper: PMC7452471
